Gene lists read by software from the paper's tables and supplementary files (Rummagene). Names were converted to human gene symbols, whatever the organism studied; row order is not kept.

Genes (1629): ABCC3, GPR27, GCSH, PDIA3, FOXD1, TRAM2, SSTR1, LYRM9, PLXND1, ARHGAP44, TMEM151A, PRR18, CENPA, OSTC, MAPK10, UBE2QL1, SLC35D1, ZC3H12B, EPHA10, TMEM248, GALNS, DHCR24, SLN, ANLN, GRIN1, ADAM12, IRAG1, CMTM5, ARF6, NIBAN1, UBE3C, MTSS2, SLC60A1, PON1, PNRC2, COL3A1, CPE, EFHD1, LDHD, GMPPA, RAP2B, MYDGF, RGS7BP, NR2C2AP, TMEM278, C1RL, KIF1A, SPRY1, STAT3, LAPTM4A, SYT16, IFT25, MAP7, NID1, FOSL1, CAMKV, H2BC12, ERGIC3, OTULIN, ZNF217, MAP3K6, MYORG, TNFRSF1A, COL4A1, PRRT1, NINJ2, ATCAY, RAB11FIP2, GTSE1, NALF1, APOBEC3G, CHD5, FN3K, NUMBL, TOM1L2, TMEM132D, SERP2, SEMA4D, IFNGR2, CHGA, ADAMTS7, ARAP3, UNC13C, TYMP, LDAF1, FZD1, MYH15, BCL10, RTN1, RCN1, FAM131C, STC1, ADIRF, HAUS5, ASPA, CDC20, GPX7, PUM3, ARL3, MOB1A, CACNG2, LGI3, TLCD3B, RAB6B, COL1A1, RND1, NOG, NDRG2, PHLDB3, NEURL1, IDI1, PLSCR1, CD63, UQCC5, SYN2, PIAS3, GAPT, ADGRB3, PDIA2, ST14, TCIRG1, PPP1R1A, KLHL2, FLRT1, BATF3, FRY, RPAP2, FURIN, CKAP4, NALCN, SHISAL1, DDHD2, BTBD17, MAST3, KCNJ11, MYOZ1, SNAP25, EIF4EBP1, CNP, ATL1, ZNF593, IL10RB, GEM, MRC2, CSNK1G2, RRAS, PSD, CNDP1, RCAN1, SOCS3, PDZD4, PTP4A3, DOK6, ABCC1, ZNF526, DNAJC6, CKMT1A, DCLRE1B, CDCA4, NANS, MSR1, IQGAP3, GPD1L, PRXL2C, SCG3, SACK1D, SULT4A1, HLA-A, CHD1, EPHA2, RRP36, CASP6, KCTD16, SYT9, KCNAB1, SELENON, MPPED1, PUS7, ZDHHC22, KPNA6, DNAJC8, EN1, RAB3C, FAM161B, MAPK8IP1, TTBK2, TAF12, TXNDC5, SASH1, MOB3B, FAM114A2, NIP7, CCN1, STX7, ASPHD1, C5orf15, BDKRB2, NCSTN, NUCB1, MYH9, MRO, LRRC4, E2F4, KCNIP3, SLC1A2, HAS2, DAPK3, BTBD16, SPC24, SUSD2, C1R, ADAM19, SPTB, PSMB2, TTLL11, PHF13, KDELR3, RASSF2, IFRD2, COL1A2, GLIPR1, ALDH6A1, RNF122, NRBP1, THBS1, TTYH2, WBP2, PTX3, PEA15, TMEM63C, GPR65, PLP1, LOXL3, PXDN, CORO6, BEST1, ALDH1A1, CARNS1, RTN3, BRI3, CCNF, UNC13A, SAMD9L, SCN3B, DPYD, SMO, RAD18, NRXN2, ADAM11, C18orf32, TMCO4, KCNB1, IFI30, FCGRT, SRPX2, DDN, SNAI2, CDHR1, CTTN, B4GALT5, NT5DC1, CNPY4, ANPEP, DDX25, GNAZ, TMEM151B, ADPGK, PNO1, UNC79, CA13, MYCBP2, PPP2R2B, GAL3ST4, RASGRF1, TTC9B, BAZ1B, SLFN12, TBL2, MADD, STX1B, IER5L, AJM1, STK40, UGT8, EVI2A, CAV1, MAGOH, TENT5A, CHSY1, TRIM38, ADAM9, FCHO1, JAKMIP2, IGFBP2, INPP1, PPM1K, TAFA4, PRKRIP1, PBDC1, DDOST, XRN2, PTGFRN, SNAP91, ST8SIA4, KBTBD11, THRA, ADM, DNALI1, TMED9, PPIB, KPNA2, TIMELESS, CMTM4, ZCCHC24, TRNAU1AP, HEXB, SLC2A4RG, CDKL2, MTMR11, RBM11, PPP1R12B, SNTB2, JUN, PDCL3, LAMC3, LAMC1, LOXL1, PAQR6, ARNT2, STXBP5L, LIPE, ELK3, HIP1R, GNG5, HHIP, SERPINH1, DPP10, SLC25A48, POGLUT3, DERL2, EHBP1L1, MBNL2, H2BC11, ICAM1, HSPG2, TRIM23, C14orf132, LSM10, PCDH18, PTBP1, TXNDC17, TOP2A, RBFOX3, BRSK2, EML5, PHYHIPL, CPNE5, CLCA4, SYP, SLC6A1, SYNPO, MAPK8IP2, LRP1B, ELL, NDRG4, TF, SHISA9, FBXO2, MYRF, FAAP24, CKAP2L, CREB3L2, PRLHR, DCP1B, MMP9, MYO18A, NOP10, CENPF, RHOJ, LAMB1, CDCA2, ZFYVE16, PDIA5, ACTN4, DBNDD2, CLDND1, TYW1, PLOD2, SNORC, SNCB, KCNJ10, SH3BGRL3, FRMPD4, WARS2, CPEB1, PTGDR2, CUX2, ZNF436, KIF6, PC, CSNK1G1, FEZ1, GRM5, ENPP4, CSMD1, DNAJC2, LYRM7, THRAP3, SYDE1, ACTB, ISG20, SSTR2, UTP6, TPPP, SLC22A15, LOXL2, PPM1G, TK1, CDCA3, PAQR8, TMCC2, DNAH17, CFL2, CLN8, SEC61A1, CCDC85A, FAM163B, CPLX3, TRHDE, REXO2, CDKN3, PLXNA3, MAL, MFSD6, HOXD11, FAM114A1, CARMIL2, SLC12A2, CASP4, ALDOC, HYCC1, NUP37, PMM2, CPLX2, SPOCK1, DAAM2, TM4SF1, TSPAN7, SPNS2, VSTM2B, SYNGR1, CBLN2, MEAF6, DNTTIP2, DNAAF9, FRA10AC1, PPP1R1B, DUSP14, MYO1G, B3GAT1, CHADL, SLC7A14, PRIM2, CCNI2, EMILIN1, PPIC, KRT222, SLC1A4, S100A10, TWF2, SLAIN2, STK17A, MIS18A, KCTD4, TCEAL5, GNAL, CYTH1, MOAP1, KDM4A, CHI3L1, ALDH5A1, GCC1, ADHFE1, CAPN13, RBSN, CD58, SRF, MBD2, YPEL4, PHETA2, SYN1, PRKACB, SLC25A41, HMGCLL1, TMEM39B, NUAK2, OMG, ZNF584, PGM2, SLIT1, TMUB1, MGME1, SRSF9, PTGIR, RASL10A, GDF15, ZNF536, ARF4, SHANK3, CHRM4, BTBD8, KCNH8, SYT4, SHTN1, MGAT4C, STAR, NTNG2, TOR1B, NRIP2, CRYL1, ADD3, PLLP, ZC3H12A, PARPBP, TMOD2, S1PR3, SLC24A2, FAXDC2, PORCN, RNF125, TNFRSF12A, LXN, HS2ST1, PTTG1, ANKRD40, C1orf162, KCNN1, SHANK1, RUSC2, CHRM1, CACNG3, MDK, PPP1R16B, MAP6D1, SMIM3, GPR62, NNMT, ARPC5, KLHDC1, VWA5B2, HMOX1, TM9SF1, ZNF761, SLC6A17, DHRSX, LY96, COLGALT1, TROAP, NRM, SEC24D, RIDA, PPP1R18, SRCIN1, CDK1, KIF5C, RAC2, RGS16, PON3, SLC25A23, LRP4, ZBTB47, HMGN2, FOSL2, POM121C, KCNMB4, DCBLD2, CCNB2, ATP6V1G2, PRSS23, GALM, CSDC2, STK38, SNCG, BTN2A2, LPCAT3, TUBA1C, ECSCR, SMIM45, MCF2L2, HLA-DRA, PHYHIP, U2AF2, F2R, RAB8A, DGKE, CEND1, SYT15, CLVS1, SRRM3, DPH2, DCAF15, FHL3, GABBR1, CDH8, SH3GL3, PEX13, EML2, NSG2, SGSH, S100A11, FRMPD1, DPY19L1, CLIC4, HERC2, SREBF2, BICD1, MUL1, ATP9A, PCSK7, CCNB1, PGD, MCUB, REEP4, MRPS15, FN1, AP1S2, ELFN2, SHISA7, GNG12, FAM81A, MEGF9, LMNB2, ASIC2, GINS4, TSLIG1, FBXO42, C5AR1, NFIL3, PCDH9, ARPP21, LYNX1, GRWD1, INSYN2B, TMCC3, CALR, MAK16, SEC22B, ENHO, FDFT1, GNAI1, ESPL1, NUP205, MICALL2, CRTAC1, ANKRD18A, GOT1, GJB1, NAB2, ACTL6B, MRTO4, ARHGDIB, COL5A2, PHTF1, LASP1NB, SLC9A2, TCAF2, SRSF4, CD151, NRAS, ZRANB1, SBNO2, RFWD3, ST6GALNAC1, NDUFV3, IGF2BP3, PSMD9, DENND11, PSME2, ST18, NUDT19, HJURP, ZNF561, BIN3, ITGA5, RIMS2, CLEC2B, EMP3, SLC39A7, APOBEC3C, SERBP1, ZBTB42, ALCAM, PLXNB2, GPM6A, CENPH, NOM1, STXBP6, IGFBP4, SEC14L5, FAM229B, TTF2, ACADSB, SLC5A11, TMOD3, TMEM255B, PPP1R15A, TMEM59L, PDE2A, MACIR, ITGA1, TAGLN2, PRODH, RAPGEF5, SLC35F3, SHQ1, PLEKHA4, EZH1, GTF2E2, OSMR, ANXA1, ITGA11, DTYMK, GABRG1, VAMP2, ABHD17B, ENPEP, C1QTNF6, NCR3LG1, SLC22A17, LRRC59, CDR2, RTKN, MSN, GGCX, CYS1, AIRIM, MREG, SMS, TNK2, CRYZL1, ITPKC, EN2, CDH22, EDIL3, PLAGL2, TMEM125, PARP9, HMG20B, ITGB1, CHCHD3, CA4, SEMA3F, PPP2R2C, ACTN1, TOE1, ENTPD7, INSYN1, UBE2J2, DNAJB2, DYNC1H1, SLC8A2, PPM1H, MTUS1, NOD1, C12orf76, CA11, KCNK3, TDO2, CALY, LANCL1, HSPA5, SNRNP40, GOLGA7B, CHEK1, DTX3L, TTC7B, CNOT11, CAVIN1, RYR2, KDELR1, DNAJC12, PHLPP1, CAVIN2, VCL, CAMK4, FAM20C, ARSJ, RASGEF1C, WDR1, MAP3K20, EPHB4, HEXA, ST8SIA3, RAB40B, FKBP7, DPP9, RNASEH2A, SNRPB, ETHE1, LATS2, DISP1, NAP1L2, MYT1L, TCF3, LOX, PRKCZ, IGFBP7, HAPLN2, HNRNPAB, HDAC4, SECISBP2L, EVA1B, DNTTIP1, DLGAP3, S100A6, ADIPOR2, CSRP2, RPIA, SRRM4, MTMR7, USP54, OLFM4, VSTM2A, GABRB1, VKORC1, CNNM1, TOR3A, NKAIN2, DRAXIN, THBD, ADRA1A, BLTP1, DNAJB1, PLEK2, PRMT6, ETNPPL, PRDX4, BCL3, NEIL3, PTPN4, KCNE3, GAL3ST1, BTNL9, TGFB1, ANXA2, GRID1, GUSB, FAP, IQSEC3, YIPF2, ERCC6L, APOD, CCNL2, SRPRA, POLR1F, NEFM, UNC5A, MRM2, FBXW9, SPOCK3, SP100, ESCO2, SIRPA, KCTD8, ADAP1, HHATL, TMEFF2, KIF4A, CHST1, PLK3, E2F7, POLQ, NMNAT2, JAG1, ADCY5, SPATA2, PRR11, GABRG2, SAMD12, TACC3, TGIF1, NUP85, RPS6KA5, TUBB6, CMTM6, KDELR2, TFPI, TMT1B, CDH11, P4HB, ERMN, HDAC3, CACNA2D3, DOK2, KLHDC8A, CA3, SGIP1, GIT2, PCLAF, TRAM1L1, RAPGEF4, PGBD5, DPH3, HSD17B6, NPY, RIMS1, MOB3A, RNPEP, BAK1, PAM, TMSB4X, TXLNA, PRNP, ERI1, ORMDL2, GABRD, FBXO41, HECTD4, PPP1R14B, BACE2, ATG13, CD93, NOP14, GRIN3A, NAGA, CELSR1, RFTN1, KIF2C, QDPR, SVOP, TEAD3, LRRN4CL, TYRO3, CDK5R2, ZPR1, CD248, B3GALT6, ASF1B, GPR84, NIPA1, ARPC1B, GNAI3, TMEM235, EMX2, NRSN1, AJUBA, ZDHHC5, CRY2, TMEM144, KSR2, CNOT12, TMEM109, GPIHBP1, PPIH, KIF3A, PCDH12, ENPP2, EXT1, GPX8, SP140L, TTYH3, TPX2, TMSB10, ZDHHC11, ANXA5, TPST1, IFI16, SEC31A, MLLT6, BGN, ATP10A, SCRT1, LMTK1, CPEB3, YBX3, CTTNBP2NL, GBP1, TAFA5, BOK, ZFR2, HEATR3, SLC17A7, PLEKHM3, UBL3, SHCBP1, IPO4, KIF14, ZSCAN5A, HS3ST4, FAM171A1, PHACTR3, UTP11, S100A4, PDIA4, CDH18, EIF4G2, YKT6, LYZ, SLC48A1, TTPA, HMGXB3, YY2, HLF, RELB, DUSP26, SPRN, SLC18A2, ARID5A, FSTL1, APLP1, SERPINI1, GALNT16, TRPV6, ITPK1, FAAH, LRP11, NECTIN1, RAB13, OCIAD1, MMP11, ABT1, EHD4, KCNK12, NTAN1, BTG3, SLC30A7, MYOM1, PLAT, BSN, GATAD2A, RERGL, ZNF530, RPN1, NRG3, NANP, ZNF230, PDCD5, TIMCC, GTF2B, DNAJB11, FOXO4, PNMA3, TMEM8B, CALM1, MAPK8IP3, ABCD1, FBXW4, GNS, PLEKHG2, CLCN4, DSCAML1, C5orf34, TUBG2, IBSP, PLBD1, POGLUT2, JAKMIP3, INPP5A, DOCK3, CCDC137, ETV6, LHFPL1, TP53TG5, CENPK, SRM, SLAIN1, TMEM196, MGP, RBBP8, KIAA0930, RER1, SORBS1, NDC80, RDH10, PSMC2, IL1RAPL1, DDIAS, DESI2, NKIRAS1, CCDC18, TSPAN8, AP5Z1, NAMPT, PLP2, PROSER3, OLFML2B, EXOC3L1, RBMS1, CHPF2, LRRC7, CCK, TWSG1, RUNDC3A, ERP44, OR2L13, TOR4A, IGSF8, CARD16, TP53I13, HOXD1, DAP, GJC2, MARVELD1, HERC1, TIMP1, TBC1D12, LRRFIP2, CHST14, MDN1, HSPA2, PI16, HM13, FBXL12, CAPN5, CMTM3, HDAC1, PNMA8B, TRIP10, OR7A5, PROS1, GRN, C22orf39, CES4A, PLOD3, COPG1, C1S, TMEM234, TNFAIP6, LMO3, TUBB, TCEAL2, VMP1, ICMT, FADD, ASPNAT, EXOC3L2, SCD5, RNASE2, PNP, MAGEE1, PLEKHA6, TAFA2, KCNIP2, RAPGEF3, NXT1, ASPDH, PLK1, GMFG, CHRNA9, LHPP, CD22, FEM1C, DEAF1, MAP2K3, WDR77, ALG6, HAUS1, TMEM69, PKP4, MAN2A2, HLX, NOTCH3, SECTM1, CKS1B, SNRPG, CAMK2G, EHD3, STAB1, ZFP36L2, NCAPG, FMOD, EIF3I, HK3, CSTA, CDKN2C, FAM178B, CNTNAP4, ZNF488, PTMS, CFI, RIT1, SST, GPR61, REPS2, ARRDC3, HINT3, HOXD10, CRHBP, INPPL1, ARHGAP18, CCNA2, GPRC5A, ZFYVE21, MAP1A, RUFY3, MANF, RPF1, OTUD7A, LYPLA2, IFT57, GRM3, KIF20A, GNPDA1, SNCA, CNOT3, DEGS2, CLEC11A, HDAC11, DOK3, LUM, DACT3, PCOLCE, SNURF, P3H3, TRIM67, VAT1, GNAO1, SLC11A1, MCAM, MYH7B, PPP4C, CREG2, TRIP13, CA9, SLC25A27, SH3GL2, B4GALT3, COL15A1, GALNT10, LRRC42, C1orf174, EHD2, NPM1, DESI1, ITPA, ZNF581, FEZF2, VSNL1, OPALIN, CLEC18B, FAIM2, SAT1, PRICKLE3, CABP1, AGRN, ABHD15, CDC6, SEC61B, APBB1, BEX2, ST6GALNAC3, HOXC4, TUBG1, NOP16, CHRNB2, RARS1, RGCC, COBL, TNC, PRKCG, GLE1, ARHGAP23, PLXDC1, USP12, DCPS, PRKCB, CDH20, SLC16A8, COL6A2, RAP1GAP, UNC80, EMP1, DHX34, SLITRK5, ERMP1, ACO2, FAM13C, EMILIN2, ABTB2, ZNF45, YRDC, ADPRS, PGAP6, MICB, NECAB1, SERINC1, LRRC41, PDLIM7, USH1C, CLEC5A, SH2B3, ZMPSTE24, SH3TC2, HRH3, JPH3, ATP1B1, CKS2, ROGDI, GEMIN6, PLAUR, YBX1, CNTNAP2, ERLN, PAIP2B, GADD45A, FLNA, MRPL37, RAB33A, GABARAPL2, SERPINE1, CD163, EDEM1, AJAP1, PLCH2, TARS3, DDX20, DDX27, SGMS1, GHITM, MAL2, SF3A3, GALNT13, TRAM1, NT5C1A, PNMA6A, POP4, AMER2, RALGPS1, RTN4R, FCGBP, RCN3, MTURN, BEX4, GRAMD1A, OST4, ANXA3, ATP8A1, FXYD7, ARL4C, NEGR1, WASF3, SOWAHA, HSP90B1, MRGBP, FAM107A, FRRS1L, MMD2, PYGL, CHAF1A, IGFBP5, SCD, HSPA12A, ATP8A2, EXOSC3, PRKCE, APBA1, GLUD1, CCDC86, PLOD1, SLC45A3, KIRREL3, GINS1, KIF18A, KIFC1, RAB6C, RPS2, AKAP6, CNN2, HTR2A, ARRB1, PLVAP, FUT9, SHKBP1, CTSC, B3GALT2, LAP3, NRP1, ARFGEF3, RASGRF2, IL17D, C1QTNF4, GBP2, ZC3HAV1, PLEKHB1, LRP2, ZNF365, SH3BGRL2, PIP4K2A, FHOD1, RASAL1, NID2, RCBTB1, PLCL1, CYP7B1, SLC26A2, RAB11FIP4, PECAM1, ARHGDIG, NECAB2, MTMR10, P3H4, SCN2B, TMEM45A, PSD2, STUM, B2M, MCMDC2, MAP3K14, KNDC1, LTBP2, DGCR6, ULBP2, NKX6-2, TUBB4A, MYL12A, SNX32, MMP14, WDR3, HSD3B7, CCL2, CIPC, MPZL2, HDDC2, SLC25A18, C11orf24, NRXN1, DNAJC18, AKAP11, MGAT2, ZDHHC18, VIM, KIF5A, FOLH1, DBF4, INA, CD276, VASP, WSCD2, MAPKAPK2, SLC25A37, FRMD8, FBXL16, ABCC8, FA2H, PPP1R13B, NCAM2, ABCA2, GABARAPL1, PTPN12, SMARCE1, COL4A2, PDCD1LG2, MYL3, EFEMP2, RPS6KL1, TRAF7, PPP4R4, ESM1, IQGAP1, PBLD, SLC30A5, DLG2, PI4K2B, PPP3CA, CYP46A1, SDF4, RHOC, ZNF483, SIX5, CCDC102A, TMEM170B, PABPC1L, CPLX1, LCP2, TTC4, KIAA1755, FMNL2, UAP1, ANKS1B, TMEM43, SRSF10, GDF10, BCAS1, SH3PXD2B, GALNT5, LAMB2, TXNDC12, IKBIP, LSM12, ATOH8, RHBDL3, HASPIN, HCN2, HLA-B, DYNC2I2, PNKP, MICU3, C1orf226, SMC5, HECTD3, OAT, ERGIC1, TPM4, DIRAS3, SLITRK2, LRWD1, NES, RIPK1, IRF1, ITGA4, HTRA3, CBX7, KLK6, BUB1B, MADCAM1, NTM, SNIP1, HSPA6, TMEM60, PFN1, NEU1, EIF4E2, COL6A1, LSP1, CAPN3, TPM1, AGPAT4, TSPAN6, PLEKHH1, GALNT2, SLC2A10, STOX2, ITGB3, NECTIN2, RNFT1, CERCAM, ASB1, SLC25A43, PACS2, SESN2, CASKIN1, TSPYL4, CEP89, DISP2, B3GALNT2, CLTA, PHLDA2, ELOA, WDFY3, CTPS1, PXK, TCIM, EFNB1, BRCA2, BUD31, PLEKHG3, TGFBI, LMAN2, RPS6KA2, PGAP4, CDK2, UBR3, ANKRD29, FGF13, GNL2, NTSR2, CNRIP1, PRPF31, COQ2, AVPI1, MYL6, S100A3, ANK3, IGIP, PDLIM1, P3H1, FAM174C, GPM6B, GLA, ULK2, KCNJ9, TEF, AK5, CARM1, CHGB, MXRA5, SERTAD1, PEX5L, RNF141, CALN1, ALDH2, GPC1, CHP2, FAM149B1, CLVS2, CLIP4, GBE1, GNB2, MRPL32, DPAGT1, GPRC5B, PTGDS, SPX, ATF5, TDG, ZNF765, KCNK1, PLAU, POFUT1, DNAJC27, NMI, CAPZA1, CLIC1, RPN2, APOBR, VXN, BTBD19, FKBP10, CNTN2, NAP1L3, TNR, B4GALT1, PTPRT, KCNK4, GABRA3, CELF4, ACBD7, GAS2L3, SF3B4
Column: 12935_2018_695_MOESM5_ESM.xls-Sheet1-Additional_Table_S1_Genes_that_correlated_with_ADAR3_expression_in_CGGA_RNAseq_dataset
Caption: ADAR3 mRNA expression in CGGA RNAseq dataset were 844 and 891, respectively (|R| ≥ 0.**5**)  Additional file 5: Table S1. Genes that correlated with ADAR3 expression in CGGA RNAseq dataset

Paper: PMC6276233
